Paper: PMC4964126
Source: Rummagene, which extracts columns of genes from supplementary tables. Genes are given as human symbols even where the study used another organism, and not in the table's order.

Column: jcav07p1421.nxml--Gene
Caption: of the associations of BER gene polymorphisms and colon cancer risk have been inconsistent 6**1**  Single nucleotide polymorphisms likely a target risk for microbiota dysbiosis to initiate colon cancer. Germline variants of base excision repair enzymes, which are found in specific populations that are susceptible to colon cancerTDGMBD4MGMTNEIL1NEIL2AAGOGG1MUTYHAPEX1POLB
Genes (10): APEX1, MBD4, MGMT, MPG, MUTYH, NEIL1, NEIL2, OGG1, POLB, TDG
